Paper: PMC13237225
Source: Rummagene, which extracts columns of genes from supplementary tables. Genes are given as human symbols even where the study used another organism, and not in the table's order.

Column: 41467_2026_70751_MOESM4_ESM.xlsx-Fig_2ab-gene
Genes (1815): NPIPB11, FCRL3, MAP1LC3A, ITGA5, EGR2, ANKRD33B, KIF2C, CD79B, SCUBE1, EPAS1, RUNX2, ATP13A3, ZNF527, CELSR3, SMAD5, SLC38A2, SLC35E4, TUBA1A, IKZF2, SYTL2, PNPT1, TNFRSF8, PER1, TOB2, CENPU, S100PBP, CCNB2, CXCR5, NET1, SIRAL2, EIF4A3, FXYD7, IPMK, LIMS1, APOBEC3H, SAMD3, WNT10A, EFNA1, GIMAP8, SNAP47, CTSC, YWHAH, BRCA1, FLT1, CD200, SNN, RGS9, ATP8B4, GALNT10, SLC20A1, C12orf42, CACYBP, DPP4, CBR1, MAL, CAMK2N1, HEG1, SKAP2, OTUD1, CDADC1, KRT86, H2BC12, LDLR, PRR7, ANXA2, ZBTB16, AGPAT4, LAYN, ST8SIA1, ITGA1, EEA1, COLQ, SH3TC1, NMUR1, CLEC12A, XBP1, ETV1, SERP2, DKK3, DDIT4, NKRF, DZIP3, GEM, ZNF550, PPM1L, CSF2RB, MYO5A, CDHR1, SMG6, CCL20, IFIH1, TFRC, MCTP2, ATG2A, ARID3A, CREBZF, LRRC32, KBTBD8, ADM, ZMAT1, KIF11, GYG1, ABCB1, EOMES, DSC1, FNDC9, ANKS1B, CCDC71L, LAT2, PAQR4, GPR25, ABCA1, H3C2, DNAH8, ZNF10, TNFSF13B, TUBB4A, DNAJA1, SNED1, AKAP5, NPTXR, SPINK2, LIMA1, KCNN4, GOLIM4, LRIG1, NSG1, DDX43, PRICKLE4, GRAMD1C, LY6E, MISP3, B4GALT1, ATF3, CSKMT, CCNB1, ANXA1, STING1, FAM241B, MAP9, APC, GOLGB1, CEP15, PDGFD, MVB12B, LCN10, MX1, CAGE1, KLRB1, HLA-DQA2, MT1F, CEBPB, H4C4, DSEL, TTN, ALCAM, VIPR2, HSPH1, TAFA2, IL13, GPR137C, TASL, MSH3, ANXA2R, PRDM8, FANK1, ITPKB, CYSLTR1, SESN1, MCM5, TNFSF14, SAT1, GNG8, CXCR3, DLGAP1, FBXO45, IGFBP3, INPP1, SERPINE1, IL6ST, SLC9A9, CX3CR1, PI16, IL23R, TTC24, CD200R1, STARD5, NHS, ARL10, PTHLH, PTGDS, UTS2, NMNAT1, MAP3K8, MAP3K13, TMEM71, NEFL, HAGHL, TPX2, SMC4, SLC19A2, NR1D1, KLRD1, ICOS, ARID5B, ZNF30, TNFAIP3, RNF125, FBXO32, IL17RE, CKLF, CCNG2, PASK, LEF1, ITGAE, CBX8, ABHD3, HSPB1, ZNF282, CHMP1B, RASSF4, HTRA1, TOX2, KLHL15, CCR8, ASF1B, PMAIP1, RAD51AP1, FCRL6, CCDC88A, MT1X, PHPT1, KRT18, PIK3R1, CCDC136, SLF1, SMCO4, CRTAM, DNAJC27, NSD2, GTF2B, JARID2, ZNF354A, AMIGO1, IFNG, CD8A, GPRASP1, CCND1, TCEAL2, DDX60L, TUBB2A, FAAH2, ARMCX5, FOXB1, SGO1, POMC, ZC3H12A, MYO1E, SACK1D, PBXIP1, SLAMF1, KCNK5, CSF2, PRSS23, HIC1, NCF1, SYT11, SNX9, LMNA, FBXO30, PKMYT1, PCGF6, TSPAN13, MLLT11, EED, RAB37, SGK1, TRPS1, CD248, TOX, GPR174, NPIPB5, ASTN2, CAMK1, ADAM19, CDO1, CUL9, CORO2A, GZMB, PDGFA, PDLIM1, PRAG1, ELOVL4, ZNRF1, IL2, TNFRSF13B, HLA-DRB5, C3AR1, GPAT3, PHACTR2, H1-4, C1QTNF6, CDT1, NFIA, POU3F1, IFI44, SOCS1, ITGA2, ZBTB32, FXYD2, INSIG1, RRP12, NFKBID, DUSP6, H1-5, AEBP1, UHRF1, PLEC, EFNA4, GREM2, KDM4A, CTSW, ETV7, ALAS1, CDK6, IRAG2, KLF4, FZD3, SLA2, DDI2, F2R, FGR, ARL4A, C4orf46, RTKN2, H2BC26, H3C7, LPCAT1, IFNL1, CEP290, SAMD4A, KBTBD11, ADGRG5, SPEF2, NFKBIE, ARC, LRIF1, LETM2, FAM174B, CHST7, SLC16A1, VPS37B, IFITM10, H2BC18, GNPTAB, EPS8L1, ANO6, TUBA1B, PDE4D, HMMR, SH2D1A, IFI44L, SIRPG, CLDND1, CBLB, NRIP3, FBLN7, RND1, OSBPL7, B3GAT1, KLRK1, SLC16A3, STAT1, HEXIM1, SAP30, TCEAL9, CLIC3, PCNX4, BCL2A1, LYN, TMEM273, LSR, CD74, MSC, SLA, FKBP5, GPATCH11, VDR, CASP1, SMIM3, MID1IP1, MKI67, PLCH2, S1PR5, NUFIP1, INPP5F, SCART1, MTCL3, MXD4, KIF5C, CCDC144A, H2BC3, CASS4, CD160, TGFB1, CEP78, PCLAF, CYB5D2, AZIN2, PAGE5, CCR2, IRF2BPL, FOSL2, ATP9A, TBXAS1, DHFR, PATL2, EMILIN2, H4C2, ADGRG1, HECW2, RNF19A, TRIM59, ACTG2, TUBA4A, KSR2, TIMP1, DHCR7, THEMIS, HSPA1L, RIGI, TNFSF13, H3C1, CENPA, OTULIN, HRH2, RNF157, IL7R, GTSE1, OAS3, CCDC152, IRF1, ULK2, PRF1, APOL6, EGR4, IL4I1, TIFA, ABI3, NR4A1, GAB3, KIAA1671, CD79A, FFAR3, GBP4, GINS2, MYADM, PTPRM, DNAAF2, HES4, METTL8, MAT2A, ZNF296, ITPR1, TP63, CSRNP1, ACTRT3, SERPINE2, ALG13, MYOM2, ZFAND2A, ITGAM, OR4D1, KIF20B, PLAT, NXPH4, FRMD4A, AHNAK, CUL7, AHI1, ST8SIA6, C2CD4A, DPF3, CD83, CST3, TRIM22, NCAM1, MTNAP1, TMPRSS6, MYBL2, NKX3-1, EIF4EBP1, P4HA1, DGKE, CCL5, BCL2L11, HLA-DMA, LRRCC1, AQP3, ELAPOR1, CACNA2D2, CIITA, YPEL5, BCL2L14, SRRT, UAP1L1, SNAI1, GLA, MCOLN2, CD9, RIPOR2, AREG, JHY, CCR6, HNRNPLL, FAM184A, GCNT4, H2AC16, FANCI, SMPD3, MCM4, CTNNAL1, CHAC1, KLF5, RDH10, SCD, DDAH2, PPP2R2B, NFKBIA, TUBB, TYMS, GNG4, SATB1, PHLDA2, LIF, DTX1, ZNF493, CENPM, BST2, TAGAP, TGIF1, GXYLT1, ZNF528, FOXJ1, HES6, XCL1, ZNF831, NPIPB4, TRMT10B, KDM6B, ZNF683, IFI6, PDGFB, KALRN, PTGDR, H1-0, ANLN, NFATC1, CLEC11A, DCBLD1, PTP4A3, MIDN, CARHSP1, ING1, LAIR1, BEX5, CDCA8, PLK1, TIAM1, AMN1, RILPL2, TNFRSF9, C21orf58, ARL4D, RASL11A, TSPAN12, IFI16, EOLA1, PIP5K1B, GCNT1, ADRB1, ANXA5, CPA5, ZMIZ1, PDE4A, KIF23, H2AC4, KLF6, DICER1, IGFL2, BTG2, PIF1, SLC25A4, TXNDC16, IGF2R, FKBP4, TCF7, LGALS1, SH2D3C, CDCA7, IL17A, KIAA1217, ZFP36L2, NIBAN1, MCM7, ACTL10, DNAJB4, PTGIR, SYNE1, ADORA2A, AFAP1L2, TOP2A, SAMD9, ARHGAP35, RCAN1, RRAD, CKAP2, ZCCHC12, TOR1B, L2HGDH, FAM241A, CFL2, ITM2A, POLR1G, RIOK2, PAM, JAKMIP2, REC8, HLA-DQA1, CDC50B, OSM, NFE2L3, NEFH, LRRC28, SPON1, TIGIT, ZEB2, IFI27, CEP55, ATF7IP2, THBS1, GLUL, REG4, CCR1, RAB38, HSP90AB1, TIMD4, KLRC4, EPHA4, EPSTI1, ATF5, MTUS1, FBXO2, TPRG1, H2BC15, CD40, KIR2DL4, FAM110C, CRK, GPR65, HOPX, EEIG2, NELL2, TSPAN15, CD86, PLCXD2, MS4A6A, COLGALT2, CKAP2L, MORC4, PHEX, CKS1B, ANKRD55, HMGN5, ARHGEF12, CCDC50, DOK2, NFKBIZ, TRABD2A, FLT4, KIF21A, NFKB1, B3GNT2, DUSP2, CEP128, ITGB8, CEP250, DNPH1, KTI12, TSC22D3, IFNGR1, NANS, H2AC25, PPP1R14B, UBE2C, LFNG, FAS, CIMIP2B, MPZL3, PABIR3, PGRMC1, ZFAT, MAGEH1, GRAMD1B, BIRC3, PLEKHF1, PLAAT3, HIPK2, WHRN, ASPM, ZNF844, CRYBG1, H2AC21, TBC1D4, ZSCAN18, ZNF563, CISH, DEPDC7, SLFN5, ZNF703, ZNF526, ADAM23, SPATA33, C10orf95, SYTL3, MNMIP1, TKTL1, CDC42EP3, TSHZ2, HILPDA, RSAD2, RGS3, MDFIC, SCARF2, IFRD1, H2AC8, TRAT1, RABGAP1, CORO1B, PLCB1, RAB27A, HIP1, GRAMD2B, NEBL, CEBPD, PPM1N, SIT1, CENPF, GALNT2, H4C3, LAIR2, TLE1, IFIT3, GPR183, UBE2S, NOSIP, ESPN, GLIPR1, MMD, CH25H, TUBA1C, CCL4L2, KIF14, CBR3, SYP, HEMGN, PRMT9, CD101, FNDC3B, RBM12B, G0S2, CKB, GAPDH, CREB3L2, CRYAB, IL18R1, H2AZ1, DOCK5, RAB11FIP1, KLRC2, EFNB2, STMN1, COL9A2, NCF4, TYROBP, TMEM107, DENND3, GBP3, SLC40A1, SMIM10, GBP2, PLAUR, RCOR1, B3GNT5, CYRIA, NEFM, DIAPH3, DHX34, HMOX1, IMMP2L, PDE7B, TSPAN2, ZBTB10, SYNGR1, ACTN1, AIF1, AHR, ARRDC4, GNLY, FUT7, FOSB, CYTH3, NFIX, PDP1, BAZ2B, STAC, CLDND2, CDK1, DOCK7, SLC27A5, CLU, CASP8AP2, APOA1, ZNF490, FIRRM, KLF10, LBHD1, MYO6, ZNF793, DRC2, PFKFB3, ASB2, ANKRD28, H1-1, NPC1, DHDH, GK5, MEST, CLEC2B, NCS1, H1-10, NUAK2, MYO9A, GLDC, INTS6, ASPH, FHIP2A, ATAD2, NCR3, HAVCR2, HLTF, GALNT3, TYMP, KDM5B, ZBED2, MARCKSL1, PARD6G, MAF, CD82, C11orf71, KRT81, CDC20, SESN2, NOG, ZNF891, FRAT1, HPGD, PLEKHN1, TENT5C, NAP1L2, SPATS2L, NTRK1, COL6A2, MYO1F, H2BC14, TP53INP2, MT-ND6, CCDC78, GABARAPL1, MXD1, DUSP5, CCNA2, IFFO2, IL1R2, KLF3, NCAPH, S100B, AK4, CPE, H3C3, CADM1, TICAM2, NMB, LYAR, LGALS3, LY96, CKS2, LAPTM4B, FOXP4, NEU1, KIAA0319L, SHC4, TSPYL2, NLRP6, BCL6, GZMK, HS3ST3B1, GNAO1, MLF1, C11orf21, CTSB, ICAM1, EDARADD, ZDHHC14, H3C4, ZC3H12C, H4C8, HLA-DPB1, IFIT5, MAFF, PRR5L, OAS2, RCAN2, PARP14, CXCL13, H3C12, SCGB3A1, ZWINT, CTSH, CPNE2, NUF2, HLF, ZNF284, DTL, NT5E, MTPAP, ATG16L1, PCSK1N, SARDH, PPP1R3D, ARHGAP10, CYSTM1, PLK3, CCR5, ZBTB37, FXYD1, VCL, IFIT1, MS4A1, ENTPD1, MRPL18, NEDD4L, CLIC5, ICA1, CDKN1C, NRIP1, GSPT2, BEX1, ME1, TSC22D2, TTLL3, PPIF, LST1, CMC1, MAP1A, CHN1, RBKS, TRPM2, TSC22D1, DEPP1, CALY, PLEKHA8, IRS2, LYST, PLEKHA5, H4C1, CLEC7A, PPP1CC, TPM1, CDC42BPG, SLC5A3, VAV3, TGFBR3, TSPOAP1, CRIM1, IL26, CHRNE, IRAK1BP1, SPRY2, CCDC34, BACH2, DNAJA4, ATP1B1, GPR35, FAM161A, CD8B, SDCBP, RGS16, KIAA0825, RAB20, FASLG, H2BC5, CYP51A1, SYNGR2, TWIST1, KCNAB3, SOCS3, PLXND1, TNFRSF1A, ABCA2, CXCR4, GLCCI1, PTMS, BCL9L, GALR2, WARS1, ZNF594, S100A4, CCL3, TNFRSF10C, YPEL1, HMGB2, ZC2HC1A, BPGM, ENC1, HOOK2, NEDD9, NR3C1, CD109, PNP, TPI1, BORCS6, ZNF737, PSTPIP2, ACAD10, LGALS9C, CRIP1, PHLDA1, TRAF4, DBP, CSGALNACT1, NUSAP1, CITED2, CLSPN, SLC27A3, AFDN, DEDD2, APP, N4BP3, CDCA2, DUSP4, FHIT, PARP10, SLC1A1, IL21, GABPB1, MYLIP, ISG20, SLCO4A1, CD38, ADAM12, ERI1, SLC30A1, NR4A2, H1-3, C6orf120, ULBP2, MXRA7, DLGAP5, NINJ1, CDKN1A, FAM153A, PALM2AKAP2, EVA1B, CRIP2, HPSE, FKBP11, SKI, TMIGD2, LRG1, ITGAX, CYB561, LPAR6, H2BC21, GZMA, TENT5A, LILRB1, P2RY8, FOXP3, TM2D2, THADA, E2F1, POU2F2, DBH, REL, CD59, KBTBD7, TUBB4B, SLAMF7, BAMBI, AGPAT5, KBTBD6, NAP1L5, DIPK2A, ZCWPW1, DAPP1, BCL2, CA2, PGLYRP2, MARS2, TNFRSF10A, CLCF1, PYCARD, GKAP1, C1orf162, ADRB2, CHST2, ABHD5, NAMPT, CFH, FSCN1, SPRY1, IL24, NAP1L3, IL23A, MRPL17, CPLANE1, PIM2, GAN, LAX1, TESC, RAI2, AUTS2, ADAMTS6, MX2, TNF, PPP1R3B, CCDC146, TNFRSF1B, TIPARP, FRMD4B, HSPA6, GBP1, EXOSC4, RAPGEF6, FANCM, KIR2DL3, IL10, CIPC, BTG3, TP53INP1, PRKAR2B, HDGFL3, MCM3, USP45, NR4A3, ING2, IL2RA, TAMALIN, BCL3, USP53, PLPP1, FILIP1L, CD84, MCM2, ELOVL6, NCKAP5L, GJB6, E2F3, H2AC7, CMTM6, ERRFI1, LTK, CD28, PHTF2, OAS1, SPIN4, EPOR, ANKRD37, DTHD1, CEP57L1, PLAGL1, PLK2, LGMN, CD80, CENPE, HSPA5, PRRG4, IL1RN, P3H4, OTUD5, FAM53C, HACD1, CGA, CARD16, RHOU, CGAS, FCER1G, SLF2, CYSLTR2, AGAP4, H2AC11, HSPA2, RDX, CMTR2, NBPF20, SCX, SEMA7A, FURIN, ZFP36L1, ECEL1, RHOB, PLIN2, CLECL1, KNL1, PLK4, PTPN13, CD151, TNFSF4, GPR155, CHI3L2, UBXN11, CNIH2, GPR34, ARL5B, SEMA4A, AHSA1, NDFIP2, ADGRF3, SNAPC1, PTGER2, SLC4A10, PKM, SESTD1, USPL1, CMPK2, IER5, SOWAHD, CITED4, COL18A1, PLSCR1, ID1, PELO, SMPDL3A, WWC3, HBEGF, MMP9, TMEM265, P2RY10, PARP9, IL12RB2, FMR1, CYCS, SERPINB9, DAPK2, CEACAM21, NOCT, IGFLR1, HLA-DMB, ZNF250, TLR1, MYO7A, MMP23B, ERN1, IKZF4, BIK, F2RL1, KLF2, GADD45G, SLC2A3, CD27, AURKA, FAM111B, EFHD2, BHLHE40, ACP6, ABLIM1, RB1CC1, CD55, OSBPL3, GPR171, HERC5, CDKL2, HERPUD1, ARL3, SLC1A4, IFI35, TEP1, ACER3, H2AX, CPNE7, STX11, IER5L, SETD7, BCL2L1, CTH, RTP5, CRACDL, RORC, DYNLL1, SH3BP2, MYO5C, PGM2L1, TP53I11, H2BC9, ALOX5AP, LMO4, NKG7, COTL1, CBX7, EIF2AK2, TP73, PLS3, FGFBP2, VAMP1, PERP, APOBEC3G, SQSTM1, SIRPB1, LIMS2, ALS2, MEX3B, ARAP3, SUSD4, C2CD4B, ZNF665, H2AC12, SLC7A5, SLC27A2, LLGL2, ZDHHC7, GSE1, PTTG1, HELLS, MT1E, MIS18BP1, APOBEC3C, LRP11, FAIM2, SIAH2, STOM, TNS3, TCEA3, WIPF3, TNFSF10, USP18, CDKN2A, TTC16, ZNF267, TNIP3, TBCD, PAK3, AFF2, EBI3, CTSZ, XCL2, COXFA4L3, PDLIM4, PLXDC1, SNTB1, CD40LG, CCDC112, FBXL14, MYBL1, ID2, GALM, UST, MUC12, HDAC9, HJURP, IVNS1ABP, ATL1, CDK2AP2, WEE1, MXD3, HYPK, CRYBG2, SYAP1, TMEM86A, GADD45B, BCAT1, CLNK, NETO2, HES1, FABP5, COQ7, ARHGEF9, DCLRE1B, SNX10, BAG3, NTN4, MT3, EID2B, PMEPA1, CCDC126, HLA-DRB1, NBL1, IL21R, ANTXR2, CD244, C11orf96, CXCL10, SQLE, SYNE2, AACS, TBX21, CSF1, KLRG1, CENPN, KRABD2, RBPJ, MAN1A1, PVALB, CCL4, CRADD, EDA, SERHL2, STRBP, CXXC5, ZNF74, GSTM3, NAB1, ADAM8, CCDC121, GIMAP4, IKZF3, ANK3, KLRC1, CD4, DRAXIN, TROAP, BEX3, SLC7A10, SLC5A2, OASL, SAMD9L, RGCC, HLA-DPA1, CTNNA1, SERPINH1, TRIB1, IRF7, MBOAT7, CEP295, HSPE1, AOAH, ANKRD26, LGALS9, TTC13, HOXB2, STAM, GALNT6, SERTAD1, CPM, VEGFA, ZNF80, PTPN22, TK1, CAPN12, F8A1, NPDC1, SCML1, USP51, ASTL, PDE4B, RAPGEF2, SH2D2A, GPR18, PRC1, TSEN34, C12orf75, LTA, GPR68, AFF3, CTTNBP2NL, CLSTN3, PRG4, ACP5, RGS2, SDC4, IER3, MEOX1, MICAL2, CHORDC1, CDCA5, MATK, DUSP8, BEND4, GLRX, KLRC3, S100A11, PON2, CCDC141, DUSP16, TSPAN5, CCND2, PPP3CA, GADD45A, CD70, CHST12, SESN3, PPP1R10, HELZ2, HIVEP3, BTLA, LGR6, ANKRD18A, LDLRAD4, RASGEF1B, KIFC1, USP46, PELI1, SEPHS2, TSHR, ATP10D, SRGAP3, CDKN2C, ITPRIP, SLC12A2, SETDB2, EGR3, PRDM1, HLA-DRA, SELENON, PNMA1, NLRP3, CKAP4, FCGR3A, GFOD1, SETBP1, UBASH3B, DYNC1I2, SOD2, IFIT2, CD300A, ITGAV, KIFC2, FAM13A, MAMLD1, DBN1, SMAD7, CMTM8, TMEM168, IL1R1, MSMO1, SLC12A6, SDR42E2, SLFN11, SOX4, MLKL, RNF227, PRXL2C, TRAF1, CFAP20, TRIB2, LRRC58, SAMSN1, METRNL, TMEM140, PCNA, ZC3H12D, ARRDC3, RHOC, C16orf54, PLCG2, STXBP1, CD69, S100P, ADGRE5, PTPN11, PLCL1, ARHGAP27, KISS1R, DAAM1, EPS8, PLAC8, ACTN4, DNAJC6, MAP3K4, NFIL3, CXCR6, CREM, RGS1, ASXL2, AURKB, NANOS1, IL22, EPHA1, LBH, PHLDA3, LHFPL6, XAF1, BCAS2, LMNB1, SYNGR3, CDC14A, ID3, RACGAP1, ITGA6, ITGB1, AP3M2, CTLA4, ARMH1, BATF, IFNGR2, IRF4, KIR3DL2, ADTRP, SNTB2, BRSK1, YBX3, GBP5, ARL4C, SPON2, MAST4, KPNA2, SYNM, GPHN, H3C10, LRRN3, GPR82, KLRF1, PDCL3, FAM110A, PLEK, COL6A3, DMPK, CTRL, ISG15, LRRC8D, CDK14, FGL2, CYP7B1, IGFBP4, GPR15, CEMIP2, SC5D, EPHB6, ITPRIPL1, S1PR1, PPP1R15B, DDIT3, ACTR3C, CIART, SOCS2, RP9, JAML, ABR, ATP8B2, SNAI3, PBLD, TAF4B, IL18RAP, CYP4F22, RNASEL, SGO2, CEP162, GATA3, MT2A, SLC29A1, TLN1, TCF7L2, ASCL2, GINS4, PIK3AP1, ITGA4, CCR4, FBLN5, PRSS53, HSPD1, BAG2, ARSK, DGKH, FEZ1, NCDN, CD8B2, CCL3L1, IFT172, RRM2, DLL1, SLC35E3, SGPP2, NCR1, CDKN3, RALGAPA1, PDE4DIP, UAP1, VCAM1, IRF8, CST7, PTPN7, INTS6L, GNA15, CCDC18, NPW, IL9R, PRNP, CCR7, SLC16A13, GZMH, ITM2C, CAV1, USP28, TBC1D8, PMCH, PTGER4, NRARP, POLR1F, PYHIN1, ATP8A1, TNFRSF18, PIM3, FAM3C, ZNF583, BBC3, LAMP3, PGAP1, ATP6V1G2, ZDBF2, RASD1, KIFC3, C1orf21, PDCD1, QPRT, SRGAP2B, BASP1, ZNF331, ZBP1, ETV3, UCP2, SELL, NGFR, ARHGAP18, COL1A1, LYPD3, HMGCS1, GCSAM, H2AC6, SMC2, ZNF184, BUB1, MCAM, DUSP10, HLA-DQB1, SLC1A5, H2BC11, SERTAD3, TPP1, PRRG2, CTSL, EVI2A, ZNF808, PTPRE, ATAD5, STAT2, CDCA3, PECAM1, EGR1, PPP1R13B, GTF3C1, TNFRSF10D, KLF11, FGFR1, CD63, ARG2, FAM43A, P2RX5, BIRC5, SEC14L2, ZNF208, BRCA2, TNFRSF4, MYB, MZB1, LAG3, CEBPA, TNFSF9, F5, NABP1, IL6R, BARX2, NECTIN3, CHRNA1, ADSS1, MYC, MTERF2, OTOF, CCNE2, IL2RB, GSTM2, BACH1, CCDC184, PIK3R3, GK, DYNLT2, MTSS1, DYNC2I1, P2RX7, GFI1, RTN4R, ATP1B3, TNFSF8, H1-2, KIF18A, TOB1, UGCG, LY9, CAPG, NAF1, KCTD12, GPD2, H2AJ, FBXO41, POU2AF1, PTPRN2
